Paper: PMC11061611 (part 10 of 10)
Source: Rummagene, which extracts columns of genes from supplementary tables. Genes are given as human symbols even where the study used another organism, and not in the table's order.

Column: cd-23-0857_table_s4_suppst4.xlsx-T_F1-pT9_FU1_shared_activated_MHCII
Genes (99): CXCR3 VCAM1 GZMK ITGB2 FGFBP2 PRF1 GGA2 HLA-E CHST12 GLIPR2 GBP5 HAVCR2 HLA-DMB GZMB CD74 CCL5 CD81 LYST FCRL6 MXD4 TAP1 F2R SLA2 LITAF CD8A GZMM HLA-DRB1 PLAAT4 NKG7 AOAH CLIC3 PLAAT3 SAMD3 IDH2 TIMD4 HOPX GYG1 PSMB9 FASLG KLRK1 COTL1 HLA-DMA HLA-A HCST HLA-DQB1 APOBEC3G KLRG1 LAG3 RPS15A PDLIM1 AKNA HLA-DRB5 ITGA1 HLA-DQA2 ALOX5AP HLA-DRA GZMH MATK CTSW C12orf75 TBCD CST7 CD63 KLRD1 OASL LDHA APOBEC3C APOBEC3H GZMA CD99 SH3BGRL3 PSME1 CTSD CYBA TNIP3 SLC27A2 SLAMF7 PIK3AP1 HLA-DQA1 EOMES HLA-DPB1 CD38 CLIC1 ITM2C RUNX3 IRF1 PTMS GNLY ABI3 ZNF683 LSP1 C1orf21 HLA-C ANXA5 RABAC1 HLA-DPA1 MT1F CYRIA CD8B

Column: cd-23-0857_table_s4_suppst4.xlsx-T_F1-pT10_FU1_shared_translation
Genes (97): RPS28 EEF1B2 RPL17 RPL15 RPL37 RPS23 RPS25 RPL22 RPS3A RPL18 RPL11 RPL29 RPS6 RPL30 RPL18A LTB RPS4X RPS18 RPSA RPL35 RPS19 RACK1 RPL8 PFDN5 RPS21 EEF1A1 RPS15 GPR183 EEF1D RPS27A RPL36A RPS15A RPL35A RPL26 RPL31 NOP53 RPL39 FXYD5 RPS2 FAU RPL24 RPS12 RPLP1 RPL34 TPT1 NACA RPL27A RPL4 RPL9 RPS13 RPL41 KLF2 RPS27 RPL19 RPL23A RPL28 RPL7A RPS14 RPS9 RPL38 RPS26 LEF1 RPL6 S1PR1 RPS8 RPL21 UBA52 RPL5 CD55 RPS16 FTH1 RPL32 RPL10A RPLP2 RPL36 CCR7 RPS7 RPL3 RPL12 TOMM7 RPL13 RPS24 RPS3 RPL14 RPL37A RPS4Y1 ICAM2 RPL13A RPLP0 RPL10 RPS29 EEF1G RPL27 TCF7 KLF3 RPS5 PABPC1

Column: cd-23-0857_table_s4_suppst4.xlsx-T_F1-contaminant_4
Genes (83): RUBCNL NME8 MARCKS APBA1 HLA-DPA1 HLA-DQB1 MZB1 SEMA3C SWAP70 ABCA6 SERPINF1 LILRB4 SEC61B ALDH2 MYCL CD36 NKD2 SDSL TIFAB REPS2 ZNF667 RGL1 PADI4 PLD4 FXYD2 CIITA TCF4 MPEG1 TRO SMIM14 DSG2 HLA-DRB5 NLRP7 P2RY6 RCN1 SYK HLA-DQA1 CYB561A3 NAPSA NRXN2 DCUN1D2 NDN LILRA5 LY86 MILR1 PTCRA C20orf96 CDH1 PKIG CYP7B1 MGLL HLA-DPB1 PLVAP SIRPA PTPRS P2RX2 FXYD6 HLA-DRA TLR7 PLAC8 DRD4 TMEM38A TMEM51 EPHB1 TEAD4 IL3RA LRRC26 CD180 CCL19 SPI1 SLC32A1 CLIP2 TSPAN13 MEF2C CALCRL CLIC2 CYB5R2 PIEZO2 CNTNAP1 BLNK AKAP6 CD74 GAB1

Column: cd-23-0857_table_s4_suppst4.xlsx-T_F1-pT12_FU1_shared_HSP
Genes (96): IER5 CITED2 JUND HSPA6 CHMP1B RSRP1 DEDD2 FOSB TCP1 JUNB EIF5 EIF4A2 CGAS DOK2 NABP1 TNF JUN SERPINH1 HSPA1A HSPE1 HSPA8 EGR3 ZFAND2A ZFP36L1 UBC ZC3HAV1 TAGAP UBB IER3 RASGEF1B CSRNP1 ATF3 SMAD7 DNAJB1 AHSA1 DNAJA4 CLK1 IER2 HSPH1 TSC22D3 FBXL14 DNAJA1 FOS TAF7 DDX5 CDC42EP3 DNAJB4 NR4A1 RGS2 CHORDC1 H2AX USPL1 DUSP6 SLC38A2 MCL1 ZC3H12A MYADM SERTAD1 EGR1 HSPA1L HSPA4 FOXJ1 ANKRD37 CACYBP FKBP4 HSPD1 GADD45B KLF10 PNP MRPL18 DYNLL1 CD69 BAG3 HSP90AB1 KLF6 TUBA1A DNAJB6 DDX3X MYLIP PPP1R15A NEU1 MAT2A UBE2S HSPB1 LRIF1 IL7R NKRF INTS6 HSP90AA1 PPP1R2 KCNA3 ID1 TXNIP DUSP1 NUFIP2 HSPA1B

Column: cd-23-0857_table_s4_suppst4.xlsx-T_F1-pT13_FU1_shared_ISG
Genes (98): SAMD9L PPM1K IFI6 GBP4 PSMB9 TAP1 PALM2AKAP2 XRN1 SLFN5 IFIT5 RTP4 BCL2L14 IFITM3 OASL MX1 MX2 GIMAP4 ETV7 HAPLN3 SAMHD1 SAT1 UBE2L6 DCLK3 NT5C3A IFIH1 HERC5 TRIM21 IFITM2 EPSTI1 LAMP3 PML ISG20 DTX3L PNPT1 LGALS9 XAF1 DRAP1 LAP3 RIGI DDX60 TNFSF10 IFI16 RSAD2 TRANK1 PARP12 STAT1 IRF9 OAS3 PARP9 APOL6 USP18 PARP14 NEXN EIF2AK2 IFIT1 CXCL11 ZNFX1 SMCHD1 IFIT3 HERC6 CD38 DHX58 HLA-E STAT2 OAS1 IFITM1 WARS1 BST2 LY6E ADAR IFI44 IFI35 TAP2 SAMD9 TMEM140 GBP1 TRIM22 SP110 TRIM25 PLSCR1 SP100 IFI44L IFIT2 GIMAP7 CMPK2 ISG15 DDX60L IRF7 IFI27 GBP5 HELZ2 SHFL PHF11 TRAFD1 RBCK1 TYMP OAS2 RNF213

Column: cd-23-0857_table_s4_suppst4.xlsx-T_F1-pT14_FU1_shared_IFNg
Genes (87): MFSD2A PDLIM4 KLRB1 IL2RA STEAP1 PIM3 LGALS3 SEC61B CEBPD HSP90B1 CTSH LST1 SLC4A10 TNFRSF25 FURIN NFKB2 SLC27A2 ENTPD1 ADAM12 RAB27A NINJ1 TNFRSF9 ADAM19 CDK6 PHLDA1 SEC61G BHLHE40 NFKBIZ MSC HIF1A TRAF1 SH2D2A GZMB DRC9 SSR4 ZBTB16 CCL20 PDIA6 IFNG PTMS LTA DPP4 NCR3 CSF2 CD83 SNX9 NFKB1 ALDOC IGLON5 IL26 GNLY NCS1 CD2 TNFRSF18 ID2 LAG3 RELB RORA CD82 RAP1B CFLAR PKM AK4 MYDGF ZEB2 CDH3 WARS1 PBX4 TPI1 RORC SHC4 ZNRF1 IL4I1 ZBED2 ARL3 SDC4 CCL3 IL2RG NFKBIA VDR FKBP11 RBPJ PRF1 TANK FEZ1 CCL4 GNA15

Column: cd-23-0857_table_s4_suppst4.xlsx-T_F1-pT15_FU1_shared_JUN_FOS
Genes (97): CRIP1 GFPT2 FBXO34 PER1 GABARAPL1 DUSP2 CAPG PMEPA1 SYAP1 CD9 GPR35 SELENOK ZFP36L2 MCL1 REL TENT5C EZR SPATA2L THBS1 JUND KLRC1 TNFAIP3 FOSL2 SYTL3 PTGER4 PARD6G BTG1 SERPINB9 NR4A2 PLK3 ARHGAP9 EPAS1 ELL2 G3BP2 CXCL16 USP36 ZFP36 NR4A3 SLC7A5 PDE4A YPEL5 MYADM IGFBP3 PLEKHA2 ZEB2 KDM6B CD8A XCL1 ADGRE5 HOPX SOCS1 TSPYL2 HIC1 AUTS2 ZNF331 PDE7A B4GALT1 IFNGR1 VIM VPS37B ATP1B3 TIPARP SEMA7A PPP1R16B FAM177A1 ID2 CSRNP1 LMNA HSPA5 PTPN22 RANBP2 IER5L ITGAE POLR2A CREM RUNX3 PFKFB3 METRNL RGCC TGFB1 LDLRAD4 NR3C1 CXCR4 PIK3R1 SLA2 IDS SRSF7 ATP8A1 SNAI3 PDE4D TUBB2A STAT4 SPRY1 PRR7 TUBA4A ARL4C RALGAPA1

Column: cd-23-0857_table_s4_suppst4.xlsx-T_F1-pT16_FU1_shared
Genes (100): H2AX NCAPG2 NSD2 TMEM106C MCM4 HELLS DNAJC9 MYBL2 CCNE2 DUT DHFR PCNA ASF1B NCAPG EZH2 H3C3 CDCA5 TK1 STMN1 H2AC13 MELK FBXO5 DYNC2I2 SIVA1 CDC25A H3C4 RRM2 USP1 FEN1 FOXM1 H2AC16 UBE2T H2AC11 LIG1 MKI67 DEK CDC6 CLSPN ESCO2 IDH2 LMNB1 H2AZ1 RAD51 BRCA1 DIAPH3 DTL E2F2 E2F1 ORC6 CDK1 H1-5 CENPX TYMS RAD51AP1 TUBB H1-3 CENPM FANCI KIF15 MCM10 H4C3 UHRF1 GMNN GINS2 H2AC21 FAM111A DNMT1 H1-2 NUSAP1 ATAD2 TIMELESS CARHSP1 H2AC12 ZNF367 E2F8 MCM3 RBBP8 MCM2 CDT1 SPC25 TMPO PKMYT1 TCF19 H1-4 TUBA1B HMGB1 CENPU GGH CDC45 PCLAF CHAF1A H3C2 ZWINT RRM1 KIFC1 RAD54L MCM7 FAM111B ATAD5 EXO1

Column: cd-23-0857_table_s4_suppst4.xlsx-T_F1-pT17_FU1_shared_S100
Genes (100): UBL5 ATP5MF OSTF1 PSMB1 H3-3A LIMS1 CFL1 EMP3 WDR1 CD3E RASGRP2 ARPC1B NHERF1 COTL1 GPR25 CAPZB LSP1 ATP5PB MYL12A ANXA2 VIM LAT ATP5MG GMFG ACTG1 SERF2 ARPC2 RCSD1 PFN1 EIF3K NDUFA13 CD99 PPIB PPP1CA S100A4 CAPG COX6C COX6A1 DBI COX6B1 COX8A LGALS1 ATP5F1E LIMD2 LCK ACTB CYBA MYL12B CD3D C12orf75 CLIC1 PSMB3 ATP5MC2 ATP5F1C LGALS3 TRAPPC1 CD52 PPP1R18 TMSB10 S100A11 AP2S1 ACTR3 UCP2 ABRACL ARPC3 SH3BGRL3 ARPC4 SIT1 RAC2 NDUFA12 YWHAB TPM4 SUB1 PSME1 CALM1 TPM3 FKBP8 CAP1 SEPTIN1 ZYX LIME1 TALDO1 FERMT3 CORO1A S100A10 ARHGDIB TLE5 AQP3 GNAI2 MYL6 RBM3 ELOB NDUFB9 PSMB10 S100A6 IL32 ARPC5 TMSB4X CNN2 PYCARD

Column: cd-23-0857_table_s4_suppst4.xlsx-T_F1-pT18_FU1_shared_FU2_CXCL13_activation
Genes (93): GK TOX MAGEH1 LIMA1 TIGIT SPOCK2 CHN1 TIFA CPM GNG4 ARID4B NFATC1 IGFLR1 CREM IL6R PPP2R5C CNOT6L ETS1 CXCR5 NMB IGFBP4 GLCCI1 SESN3 PPP1CC RNASET2 FKBP5 KSR2 CD6 METTL8 ARMH1 PLIN2 TSHZ2 SMAD1 PDE7B TRIM8 LBH BTLA MAF TBXAS1 KIAA0319L TCF7 PGM2L1 CEBPA NAB1 IGFL2 SH2D1A NCDN KAT6B PTPN13 SLC7A10 CXCL13 ITM2A CTSB SIRPG ASB2 MFHAS1 LIMS1 PVALB TOX2 AHI1 FYB1 PDCD1 SERINC5 DEAF1 ELAPOR1 RDH10 MYO7A WIPF1 SMCO4 BBLN IKZF3 SH3TC1 POU2AF1 SARAF PHACTR2 TBC1D4 SLC9A9 CD200 PASK YPEL3 SRGN NR3C1 ASCL2 CHI3L2 LRRC8D LIMS2 TNIK TNFSF8 YPEL2 CD4 NAP1L4 FAAH2 IL6ST

Column: cd-23-0857_table_s4_suppst4.xlsx-T_F2-pT1_FU2_shared_CXCR6
Genes (98): NHERF1 COL5A3 LCK IKZF3 ITGAE PFN1 SERF2 LIMS1 RGL4 HCLS1 ACTB ACTG1 CFL1 MYH9 ASB2 CCR6 PRR5 IL2RG SSBP4 ITM2B ADAM12 LCP2 ARPC2 SIRPG TLE5 CD3G SPOCK2 TNFRSF25 IL32 UCP2 KLRB1 LSP1 ARPC3 GNAS CORO1A FURIN CTSH IL26 RORA GPR25 CD3E TMIGD2 LPXN FYB1 AQP3 ETS1 ABRACL TBC1D10C EVL SH3BGRL3 CAP1 S100A6 MYL12A HPGD ADAM19 LAPTM5 PPP1R18 SEPTIN1 MGAT4A PBXIP1 WDR1 RORC CD6 TMEM167A CKLF JAML CAPZB RAC2 TPM4 ACTR3 GMFG PSMB10 RAP1B ARPC1B MSN LAYN OSTF1 ARHGDIB CD3D S100A4 ARPC4 GNAI2 MYL12B ZYX CERK ABI3 RGS1 FKBP11 TMSB4X SASH3 CD52 PPP1CA CD247 CXCR6 GPR34 CAPG MYL6 MXD4

Column: cd-23-0857_table_s4_suppst4.xlsx-T_F2-pT2_FU2_shared_proliferation
Genes (99): GTSE1 KIF14 STMN1 TTK TUBB4B CDK1 TROAP KIF20A RAD21 KNSTRN NDC80 CDCA3 MKI67 FOXM1 KIF22 ARL6IP1 DEPDC1 ACTG1 SGO1 H2AZ2 NUCKS1 CKS1B CDC25B HMGB1 PRC1 CCNB1 ANP32E KIFC1 CDCA2 KIF15 HMGB3 CCNB2 KIF11 SGO2 TPX2 MAD2L1 CDCA8 CEP55 DCTN3 KPNA2 DLGAP5 CENPF CKAP5 BUB1 NCAPH HMGB2 UBE2S NCAPG CKAP2L CENPE RACGAP1 SMC4 PLK1 HMGN2 SHCBP1 DEPDC1B BUB1B CENPW CIT MXD3 AURKA TUBA1B CALM2 UBALD2 SKA1 KIF4A CKS2 CDKN3 UBE2C PIMREG CDC20 BIRC5 KIF2C NUSAP1 TUBB KNL1 KIF20B RUMY2 PIF1 NUF2 TOP2A NCAPD2 ASPM HMMR CENPA PSRC1 SPAG5 ANLN HJURP AURKB TUBA1C ARHGAP11A KIF23 PRR11 CCNA2 NEK2 JPT1 INCENP PTTG1

Column: cd-23-0857_table_s4_suppst4.xlsx-T_F2-pT3_FU2_shared_JUN_FOS
Genes (97): TUBA4A KDM6B SYTL3 GABARAPL1 LDLRAD4 PRNP SERPINB9 SELENOK ETF1 LMNA IDS TAGLN2 PDE4D TIPARP NR4A2 ARL4A GPR183 JUND TSPYL2 ZFP36L2 VIM RARA AUTS2 NFE2L2 PRR7 PDE4A FOSB HIC1 IFNGR1 RANBP2 CXCR4 FYN RALGAPA1 FTH1 PFKFB3 FAM177A1 THBS1 SOCS1 DDX24 SRSF2 NR4A3 IVNS1ABP SRGN ANXA1 CREM POLR2A METRNL PLK3 LDHA CRYBG1 PPP1CB BTG1 CD55 TUBB2A NR3C1 RNF125 PAF1 MCL1 SYAP1 MYADM CXCL16 ADGRE5 CRIP1 DUSP2 VPS37B CSRNP1 EZR FBXO34 ATP1B3 SFPQ ZNF331 PER1 PLEKHA2 PMEPA1 REL ELL2 G3BP2 STAT4 B4GALT1 TGFB1 ZFP36 PIK3R1 PTGER4 YPEL5 TENT5C TNFAIP3 SLC7A5 SARAF CDK17 FOSL2 CD8A YWHAZ SDCBP SRSF7 PDE4B RGCC USP36

Column: cd-23-0857_table_s4_suppst4.xlsx-T_F2-pT4_FU2_unique_innate
Genes (71): SYT3 EIF3CL PDZK1 SRRT LOXHD1 XCL1 ETV1 PHEX ANKRD24 NTRK1 FAM131B UCP3 MAOB CNKSR3 KIF26B MB ARHGEF33 CASP9 PDLIM7 ID3 CD160 BMP7 VWA5B2 ARMC9 MRAS PDHA1 PLAGL1 ANXA9 CD72 C1QL3 SQLE VAV3 FGF2 FAM20A GNG4 ASB4 GATA2 GEM CTNNA1 ALOX12B CPXM1 CRTAM CLDN20 PRRX2 BACH2 PON2 ENTREP2 XCL2 MYL9 BEX3 KLRC2 PARK7 SCN5A TIE1 FABP5 MTUS1 NPW NFASC TNFRSF9 ISOC2 GYS2 DBN1 OXT NIBAN3 NDRG4 MTTP TMEM255B GOLIM4 ETNK2 KRT86 SHC2

Column: cd-23-0857_table_s4_suppst4.xlsx-T_F2-contaminant
Genes (74): IL18 EMID1 ITGAX ZNF114 LTC4S SORCS1 GSN CYP1A1 PDE1C PTGS2 CD300LF TBX2 EPDR1 TNFSF11 SERPINA11 PRAM1 FCER1G GPR84 IGFBP7 SFRP4 KRT7 PLXDC2 KRT81 DUSP9 PLSCR4 JPH1 SNCAIP NCR2 KIF25 ATRNL1 B3GALT5 C20orf204 ENTREP1 VAT1L UGGT2 TGM2 ENPP1 CSF2 CDCP1 LST1 RORC AFAP1L1 KRT86 DYNC1I1 CRACD RHOBTB3 ENTPD1 PIMREG FES PPFIBP1 GYPE THY1 NPTX2 HOXA7 A4GALT PTGER3 MAGEA6 MAP3K8 ALDOC KREMEN1 SCT ADGRD1 KIT HOXA10 DST NCR1 HOXA5 CR1L BCAS1 MATN2 RAB32 ENPEP DLL1 APOL4

Column: cd-23-0857_table_s4_suppst4.xlsx-T_F2-pT6_FU2_shared_Treg
Genes (95): FOXP3 GBP2 IGFLR1 ACP5 ZNF282 IL1R1 GK CARD16 CHST7 MAST4 CUL9 CD4 MAF BEX3 TRAF3 TNFRSF1B CD2 F5 TYMP EBI3 IKZF2 ZBTB38 IL32 TBC1D4 CD28 CTLA4 BATF IKZF4 ICOS FCMR RNF213 RTKN2 PHACTR2 ARL6IP5 MAGEH1 LGMN SAT1 HS3ST3B1 CTSC LFNG IL12RB2 BIRC3 TNFRSF9 CRADD MALT1 CCR8 ARID5B GCNT1 SPOCK2 PMAIP1 PBXIP1 TNFRSF18 TFRC FAS HLA-A GADD45A ADTRP LY75 TNIP1 TNFRSF8 LAIR2 PTP4A3 TBC1D8 GNG8 DNPH1 PELI1 IL2RA ZC3H12D CD27 PIM2 IKZF1 SYNGR2 SNX9 TAB2 KCNN4 HTATIP2 SATB1 IL1R2 STAM CFLAR LAPTM4B FANK1 ETV7 TIGIT TNFRSF4 CSF2RB FLVCR2 PKM POU2F2 VDR PRDM1 GLRX ATP13A3 DUSP16 GBP5

Column: cd-23-0857_table_s4_suppst4.xlsx-T_F2-pT7_FU2_shared_translation
Genes (97): RPL37 KLF2 RPL31 RPL35 PFDN5 RPSA RPS18 RPS2 NOP53 RPL24 RPS8 RPLP0 RPL4 RPS19 RPS13 RPS27 RPL3 RPS16 SLC25A6 RPL8 RPL14 NACA TCF7 RPS4X FAU RPL9 CCR7 RPL36 RPL28 RACK1 RPL36A RPL41 RPS9 RPS7 TPT1 RPS3A RPL10 RPS23 RPL34 RPL18 EEF1B2 RPL17 TOMM7 SELL RPS28 PABPC1 RPL18A RPL13A RPL23A KLF3 EEF1G RPS25 RPL12 RPS12 RPS15A RPL26 ICAM2 RPS26 EEF1A1 RPS27A RPL32 RPL21 RPL38 RPLP1 RPL27A UBA52 RPL13 RPS11 RPL27 RPL10A RPL39 RPL37A RPS15 RPS5 LTB RPS3 RPL29 RPLP2 S1PR1 RPL30 RPL35A RPS21 RPL7A RPS4Y1 COMMD6 RPS14 FXYD5 EEF1D RPS6 RPL6 RPL5 LEF1 RPL11 RPL19 RPL22 RPS24 PLAC8

Column: cd-23-0857_table_s4_suppst4.xlsx-T_F2-pT8_FU2_shared_HSP
Genes (95): TAGAP PGF CCT4 CACYBP KCNA3 HSPH1 GADD45B CHMP1B DYNLL1 AHSA1 HSP90AA1 RASGEF1B CGAS NR4A1 PTGES3 HSPA1B DUSP1 MRPL18 ZC3HAV1 ATF3 DNAJA1 ANKRD37 DEDD2 CKS2 SLC38A2 DNAJB1 HSP90AB1 TCP1 DNAJB6 EGR3 NAA16 IFNG EGR1 HSPA1A BAG3 TAF7 ANKRD28 HSPD1 CITED2 DDX3X NEU1 PPP1R2 FOSB MYADM FOS TSC22D3 UBC RGS2 ZFAND2A HSPA4 ZNF267 TNFSF9 HSPA1L TXNIP PNP HSPA6 MUC12 LRIF1 FKBP4 JUN CLK1 SERPINH1 DNAJA4 H2AX HSPA8 EGR2 EIF5 PPP1R10 USPL1 DOK2 RSRP1 ZFP36L1 NKRF HSPB1 CDC42EP3 FOXJ1 MAT2A CSRNP1 SERTAD1 DNAJB4 NUFIP2 UBB TNF UBE2S IER3 HSPE1 PPP1R15A KLF9 TUBA1A NGRN KLF6 DDX5 IER5 ANXA1 CHORDC1

Column: cd-23-0857_table_s4_suppst4.xlsx-T_F2-pT9_FU2_shared
Genes (100): NCAPG2 RAD54L DNAJC9 TK1 E2F1 MCM4 CCNE2 CDCA5 CDC6 RRM2 DSCC1 ORC6 DHFR SMC4 DIAPH3 FOXM1 MCM5 H2AC13 CLSPN H2AX TCF19 ESCO2 MCM3 EZH2 ZNF367 SAC3D1 EXO1 KIF11 LMNB1 UHRF1 DYNC2I2 CDC45 SHCBP1 PCLAF CARHSP1 HMGN2 DNMT1 H1-3 TMPO DUT CHAF1A SMC1A H2AC12 H3C4 H2AC16 ATAD2 E2F2 SIVA1 ASF1B RAD51 FANCI MCM2 MKI67 CENPU E2F8 BRCA1 GGH STIL MYBL2 RAD51AP1 SLBP H1-5 TYMS MCM7 POLQ FEN1 RRM1 H1-2 RECQL4 H2AC11 PKMYT1 ATAD5 IDH2 PCNA LIG1 FAM111B TIMELESS USP1 CDT1 TMEM106C CDC25A CENPM MCM10 SPC25 ZWINT KIF15 KIFC1 DEK H4C3 H1-4 HELLS C21orf58 E2F7 FBXO5 STMN1 DTL NSD2 H3C2 SMC2 NUSAP1

Column: cd-23-0857_table_s4_suppst4.xlsx-T_F2-pT10_FU2_shared
Genes (100): ATP5MC3 PPP1R14B IMPDH2 RPL18A PRELID1 SNRPD2 PPIA PHB1 PSME2 PRMT1 ATP5MC2 EIF4A1 SUB1 RPL29 BATF3 NPM1 RANBP1 PGAM1 ATP5MC1 C1QBP RPL27 STOML2 SNRPF PSMA7 PRDX3 RPL12 RBM3 TXN TRAP1 RPS5 NHP2 RPL17 RAN DCTPP1 SLC25A5 RPL15 RPSA FABP5 RPS2 RPL35 SNRPB NDUFAB1 RPL22L1 MIF PPA1 APRT RPL5 PSMB6 RPS3A GAPDH RPS7 RPL14 HMGA1 PARK7 RPL8 RPS24 RPS18 RPS13 PDCD5 RPS6 CHCHD2 TPI1 EIF5A COX5A PSMA6 EEF1B2 BTF3 RPS9 RPL19 SNRPD1 RPS3 PSMA2 NME2 NME1 SRM COX6A1 RPLP0 PRDX1 PAICS RPS23 PTMA RPL7A SLC25A3 PKM SNRPG RPS17 FTL ENO1 RPS16 LDHB GINS2 EBNA1BP2 YBX1 LDHA RPL41 RPS15 SNRPE RPL32 RPL7 MRPL11

Column: cd-23-0857_table_s4_suppst4.xlsx-T_F2-pT11_FU2_shared_cytotoxicity
Genes (99): COTL1 AOAH CCL5 ABI3 HLA-A CST7 EOMES SAMD3 BTN3A2 APOBEC3H CYBA IFI6 GYG1 CD27 KLRD1 LYST ISG20 C12orf75 HLA-DRA HLA-C PLAAT4 CHST12 AKNA CTSD ITGB2 TERF2IP HLA-DQA2 OASL LAG3 CD63 SLAMF7 GIMAP4 IFI35 CD81 ALOX5AP GZMH PLAAT3 MXD4 KLRK1 GLIPR2 UBE2L6 GGA2 PTMS FASLG GZMK TBCD GZMA SLA2 CD74 HLA-DMA PSMB9 TAP1 GZMB METRNL LSP1 GNLY ITGA1 NKG7 HAVCR2 SH3BGRL3 GZMM GIMAP1 APOBEC3G APOBEC3C GBP1 CLIC3 PRF1 HLA-DQB1 LY6E CTSW HLA-DRB1 GBP5 ITM2C RNF213 HLA-DPB1 CLEC2B GALNT2 CXCR3 IRF1 F2R ITGAE HLA-DPA1 CD8A ZNF683 HLA-DRB5 IFITM2 LITAF SAMD9L HLA-DMB HLA-DQA1 CD8B IFITM1 MX1 PSME1 CD38 VCAM1 HCST MT1F RABAC1

Column: cd-23-0857_table_s4_suppst4.xlsx-T_F2-pT12_FU2_shared_FU1_CXCL13
Genes (91): SDC4 WARS1 NFKB1 SESN3 CD200 NR3C1 NFATC1 CYP7B1 IGFLR1 CD4 RNF19A CD83 FAM174B LIMA1 CCDC50 SRGN TRIM8 HIPK2 NFKB2 DUSP4 HLA-A TNFRSF18 FAM107B NTRK2 PDE7B G0S2 MFHAS1 TNFAIP8 CPM ZBED2 SPOCK2 GNG4 TSHZ2 ITM2A MAF GPX4 CTSB HSD11B1 TCF7 PIM3 LHFPL6 TOX CTTN CXCL13 RBPJ TNFSF8 SNX9 IL17A PTPN13 BHLHE40 HIF1A TAB2 AGFG1 KIAA0319L GK JARID2 TANK CDK6 MYO7A RELB TRIB1 CFLAR TGIF1 IGFL2 RAB11FIP1 CHN1 POU2AF1 STING1 FAXC ADGRG1 PKM NMB IGFBP4 BTLA COL6A3 ASCL2 SSTR2 PPP1CC FKBP5 PGM2L1 NINJ1 SLC28A3 SMCO4 SIAH2 SMARCA2 SEC11A CD82 AHR BCAT1 GNA15 RDH10

Column: cd-23-0857_table_s4_suppst4.xlsx-T_normal-pT1_N
Genes (97): BUB1 CDC25B H2AZ2 BIRC5 MKI67 CIT RUMY2 CKAP2L CCNA2 RACGAP1 ASPM KPNA2 TTK CDKN3 KIFC1 CENPE HMGB2 ARL6IP1 KIF11 DEPDC1 CDCA3 NEK2 KNL1 PTTG1 UBE2S PRC1 NCAPG KIF23 TUBA1B ANLN CDK1 TOP2A KIF18B KIF2C CCNB2 NEIL3 HMGN2 RDM1 NUSAP1 PIMREG MXD3 ARHGEF39 NDC80 JPT1 KIF15 PSRC1 KIF22 NUF2 KIF20A TROAP SMC4 CDCA2 GAS2L3 NCAPH PIF1 TUBB STMN1 CKS1B HMGB3 CENPA DEPDC1B PRR11 FOXM1 CDC20 ECT2 TUBA1C GTSE1 TUBB4B MAD2L1 CEP55 PLK1 UBE2C CDKN2C HMMR SPAG5 KIF4A CENPF KIF14 BUB1B NCAPD2 SGO2 SGO1 HJURP NUCKS1 KNSTRN CCNB1 ACTG1 ARHGAP11A AURKB AURKA CKS2 CDCA8 CENPW DCTN3 DLGAP5 UBALD2 TPX2

Column: cd-23-0857_table_s4_suppst4.xlsx-T_normal-pT2_N
Genes (96): TNFRSF4 UCP2 EPSTI1 DUSP16 TNFRSF18 DUSP4 MAST4 IL1R1 CTLA4 VAV3 IL10 TOX2 IKZF2 TNFRSF13B ADTRP RGS6 FCMR PTPRJ CCR4 PTMS CTSC GBP5 ZC3H12D CARD16 IGFLR1 ZC2HC1A ZBTB32 MAF HDAC7 INPP1 ZBTB38 FAM174B UGP2 ZNF282 F5 SNX9 CD59 RASGRP1 CXCR6 HLA-A LAG3 ARID5B CD177 TYMP STING1 B2M LGMN IL2RA HERPUD1 CDKN1B CHST7 GK FANK1 C2CD4A IL1R2 ICA1 FOXP3 BCL3 PHTF2 TIGIT CD27 PBXIP1 HNRNPLL LAIR2 TBC1D4 NAMPT PHACTR2 TPP1 LAPTM5 STAM SPOCK2 FAS TNFRSF1B BATF GBP2 PIM2 CCR8 SYNGR2 RAB11FIP1 IL32 HS3ST3B1 DNPH1 CD4 GLCCI1 CD2 GLRX ACP5 TNIP3 LFNG SAT1 ETV7 ENTPD1 ICOS SIRPG SRGN FLVCR2

Column: cd-23-0857_table_s4_suppst4.xlsx-T_normal-pT3_N
Genes (96): INSIG1 FOSB RRAD ZFP36L1 EGR3 IER3 KCNA3 SGK1 ID1 ADGRE5 NFKB1 ANKRD28 ARC MCL1 ERF NEU1 IDS FOS TIPARP AHNAK NR4A1 KLF6 LMNA IFNG NFKBIA PNP KLF10 JUND SOCS3 CITED2 MYADM EIF4A3 FOXJ1 IER5 DUSP1 RASGEF1B TAGLN2 PRNP IER2 GPR183 GADD45B TUBB4B BTG2 ODC1 PHLDA1 EIF1 CSRNP1 IVNS1ABP ZC3H12A ATF3 EGR1 TRAF1 TNF JUN VIM CDKN1A ARL4A AHR DDX5 KDM6B FOSL1 CEBPD ZFP36 H2AX JUNB EGR2 CD83 CCL20 ANXA1 TUBA1A PIM1 SNAI1 PPP1R15A CCDC184 RSRP1 TNFAIP3 ZNF267 SERTAD1 TAGAP MYC TSC22D3 PTGER4 TUBA1C ICAM1 CD69 H3-3B BCL2A1 RGCC DDX3X CRIP1 HSPA1B IFFO2 BHLHE40 NFKBIZ IL7R UBE2S

Column: cd-23-0857_table_s4_suppst4.xlsx-T_normal-pT4_N
Genes (98): CD63 VIM PRNP EPAS1 PABPC1 PMEPA1 SOCS1 VPS37B PARD6G ZFP36 IFNGR1 IL2RB ARL4C GZMB HOPX NSMCE3 CLIC3 PDCD4 LDLRAD4 KLRC1 PLEKHA2 PRF1 ATP8A1 FYN IFITM2 CD8B RGS1 FTH1 FBXO34 THBS1 EZR ATP1B3 KLRK1 STAT4 FAM177A1 LDHA IGFBP3 DDIT4 DUSP2 G3BP2 YPEL5 TENT5C PGK1 ZFP36L2 SELENOK SARAF GPR65 GFPT2 LEPROTL1 AUTS2 PDE4A CD8A SYTL2 SRRT PLEC CXCR3 LSR MXRA7 SLA2 SH2D2A IRF4 LITAF GABARAPL1 SERPINB9 PFKFB3 BIK CREM SYTL3 ALOX5AP SLC7A5 ARHGAP9 TGFB1 NR4A3 CCL5 ITGA1 NIBAN1 ITGAE CD7 CXCL16 METRNL JUND PTGER4 CXCR4 IER5L PIK3R1 RUNX3 FOSL2 PDCL3 SRSF7 PPP1R16B PDE4D AKNA USP36 RANBP2 PDCD1 LGALS3 PTPRC BTG1

Column: cd-23-0857_table_s4_suppst4.xlsx-T_normal-pT5_N
Genes (92): UBASH3B SHISAL1 CRACR2B TIE1 NCR1 GEM CD7 PAQR5 TXK KLRF2 SYK GSTP1 CD160 CSF1 PPDPF CD151 TYROBP ADGRG3 KRT86 TAL1 CDCA2 GFRA2 LYN LDB2 SPRY2 SHROOM1 FCER1G LSP1 IRF8 FCRL4 FGR ACKR2 CC2D2B AREG SH2D1B PLCG2 PRKAR2B CCNJL ISYNA1 BRCA2 PTGER1 TBXT KLHL23 GNLY LRRC25 AKAP5 PPP1R9A B3GNT7 KRT81 APOC2 GRAMD2B KLRC3 IL2RB S1PR3 TNFRSF18 SERPINE2 CD63 NCR2 CXXC5 FES ENTPD1 RGS8 DLL1 BAALC TPI1 ARK2C AMOTL1 ZNF695 GZMA SIGLEC7 SLC2A10 TMIGD2 KLRC2 DIAPH3 FCGR3A S100A13 ZBTB16 ATP8B4 NEDD9 SLFN13 KIR2DL4 MAPK12 MYO1E SLC16A3 LAT2 CD247 NKAIN1 AMZ1 NR4A2 CDH17 TYMS PLPP1

Column: cd-23-0857_table_s4_suppst4.xlsx-T_normal-pT6_N
Genes (95): EIF5 NUDT4 AHSA1 IER5L HSPA1B NUDT9 HSPE1 DNAJA4 CHORDC1 HSPD1 MRPL18 NUFIP2 CCT2 NGRN HSP90AA1 CCT5 PPP1R15A HMOX1 TAF7 CKS2 PGF EIF4A2 CDC42EP3 TAGAP LRIF1 DEDD2 CHMP1B MOB3A FKBP4 PPID SLC5A3 HSPH1 CCT4 MRPS6 STIP1 NR4A1 UBC PPP1R2 NUDC DYNLL1 MUC12 ABHD3 HSPA1A FTL TENT5A DUSP1 FXR1 DNAJA1 HSPA4 DNAJB6 ANKRD37 RSRP1 BAG3 SPATS2L CHRNA5 SUGT1 H2AX HSPA8 UBB HSPB1 DOK2 HSPA1L ZC3HAV1 SERPINH1 TCP1 SOD1 NKRF PTGES3 HSP90AB1 HIBCH NAA16 MAT2A HSPA6 PCBD1 LCN10 TGIF1 CACYBP ZFAND2A RGS2 CBR1 HNRNPA2B1 DNAJB1 TXNIP USPL1 P4HA2 DNAJB4 TSPYL2 ST13 IER5 TNFSF14 CCT6A NABP1 CLK1 CGAS JUN

Column: cd-23-0857_table_s4_suppst4.xlsx-T_normal-pT8_N
Genes (99): DUT CCNA2 CENPM DSCC1 TCF19 E2F8 RAD51 STMN1 DTL UHRF1 NASP RAD54L CDK4 FANCI BRCA1 MCM3 TYMS E2F2 ZWINT H2AZ1 MIF HMGB1 SHCBP1 CHEK1 PCLAF RRM1 SLBP ALYREF PPIA MCM4 CLSPN TFDP1 FEN1 SLC29A1 MCM2 CDC6 UBE2T PKMYT1 NCAPG RAD51AP1 E2F1 CCNE1 FABP5 FBXO5 SIVA1 H1-5 MELK CARHSP1 ATAD2 EZH2 TIMELESS ORC6 RPA3 CDT1 GGH CDC45 TPI1 TK1 ENO1 PCNA MYBL2 EXO1 RNASEH2A MCM10 LIG1 DRP2 HMGA1 RANBP1 FOXM1 CDCA5 SPC25 HELLS RFC4 PTMA GMNN MCM5 CENPW DNMT1 DTYMK ASF1B TMEM106C SLC25A5 NPM1 FAM111B GINS2 CENPU CENPX TUBA1B ANP32B RAN KIFC1 CDC25A TUBB MCM7 NRGN RRM2 GAPDH HNRNPAB DYNC2I2

Column: cd-23-0857_table_s4_suppst4.xlsx-T_normal-pT9_N
Genes (95): ZEB2 RBPJ NFIL3 LYST ETS1 ITGA4 CCNG2 DUSP16 ADGRG1 MCAM SFXN2 CA2 SCX MAN1A1 PHACTR2 SLC4A10 PDLIM4 ZBTB16 FURIN SYTL2 TMEM167A TBXAS1 ZFP36L1 FES LAPTM5 COL5A1 RGS1 LAYN HIPK2 CCNH AGPAT5 CCR6 RAP1B ZNRF1 IL23R PRDM1 IL4I1 GNA15 C2CD4B REC8 MYO7A TNFRSF25 CEBPD MAST4 DUSP4 TP63 IGFLR1 DUSP5 LTB CXCR6 WIPF1 SNX9 C2CD4A TLE1 HPGD CTLA4 NR3C1 CERK CPNE7 ADAM12 CTSH MGAT4A ENTPD1 TMIGD2 CD3D CD6 FYCO1 RORA ADAM19 IL2RG LST1 NEK7 IL26 SIRPG COL5A3 CXCL13 GTF3C1 KIT JAML MAF PTPN13 NCR3 SLC1A4 KRT86 SPOCK2 PLD1 FSD1 PRR5 BHLHE40 VIPR2 CRACDL ASB2 CREM KLRB1 RORC

Column: cd-23-0857_table_s4_suppst4.xlsx-T_normal-pT10_N
Genes (98): RHOA NDUFA12 YBX1 NDUFB3 TMSB10 ELOB COX5A ABRACL COX6C ACTR3 ARPC1B RPS4Y1 CAPZB TESC DBI GSTP1 CYBA CD52 WDR1 ACTG1 S100A4 PSME1 ZYX CORO1A RBM3 LGALS1 RAC2 S100A11 TXN GAPDH NDUFA11 CKLF DRAP1 CISD3 CD99 CDK2AP2 PFN1 UBL5 LIME1 COX8A AP2S1 NDUFB7 PSMB3 PRELID1 LSP1 SDF2L1 ATP5F1E NME2 ATP5PF COTL1 CAPG CHCHD2 PPP1R18 C12orf75 TMSB4X ARPC3 IDH2 CFL1 GNAI2 GUK1 UQCR11 NDUFA13 S100A10 S100A6 CLIC1 EMP3 CD3D TPM3 PPIB TALDO1 PPIA PYCARD SERF2 NDUFB2 PPP1CA MIF ATP5MC2 COX6B1 PSMB10 MYL12B COX6A1 MYL12A IL32 ATP5MG PSME2 PSMB8 ARPC2 MYL6 ENO1 SH3BGRL3 ANXA2 PSMB9 ATP5MF ARPC5 ARHGDIB ACTB ATP5MC3 TRAPPC1

Column: cd-23-0857_table_s4_suppst4.xlsx-T_normal-pT11_N
Genes (98): RPL18A RPL10 RPL41 RPL29 RPL37A UBA52 RPL21 RPL24 RPS2 EEF2 RPL14 CD55 RPL17 NOP53 EEF1D RPLP2 RPL8 RPLP0 SELL RPL13 RPL3 S1PR1 RPS16 RPL35 RPSA RPL23A RPS27 RPS12 RPL7A RPS9 RPS29 RPL26 COX4I1 RPL39 RPS23 RPL28 RPL37 KLF3 RPS8 TOMM7 RPL31 EEF1A1 RPL12 RPL18 TPT1 LDHB RPL27 RPL32 RPS25 BTF3 RPS26 RPS3 RPL38 RPL11 RPS21 EEF1B2 RPL36A RPS14 RPS5 RPS13 RPL13A RPS24 CCR7 RPS15A RPS7 RPLP1 EEF1G RPL34 RPS4X PFDN5 RPL22 RPS18 RPL4 RPL15 RPS3A NACA RPL6 RPL5 KLF2 RPL36 FAU RPL27A RPS15 RPL19 RPS28 RPS6 RPL30 RPL9 RPS27A RPL7 RPL35A RACK1 RPS19 LEF1 PABPC1 RPL10A EIF3E RPS11

Column: cd-23-0857_table_s4_suppst4.xlsx-T_normal-pT12_N
Genes (95): ACTN1 TOX SPSB1 NTRK3 IL6R FAAH2 IGFBP4 SYT17 HES1 GDF7 PGM2L1 FAM43A LHFPL2 PITHD1 CTSB PTPN13 CXCR5 PCDH1 CYP7B1 NAP1L4 CD4 TMEM123 PDCD1 SESN3 PTPN14 LIMS1 CA8 PASK LRRC8D YPEL3 ICA1 CORO1B MAGEH1 TRIB1 TNFAIP8 GIMAP7 ID3 FAM107B CEBPA CHI3L2 TNIK CPM NMB DGKA TSHZ2 IKZF3 ELAPOR1 TCF7 TSPAN12 SCGB3A1 TJP2 POU2AF1 SMAD1 LBH ITPKB FKBP5 IL6ST HAL PARD3 AFF3 KIAA0319L MAF PALLD TBC1D4 CD200 CCDC50 ITM2A SLC7A10 SRGN LGMN FBLN7 KSR2 SPINT2 HEY1 FST LIMD2 NFATC1 SMCO4 TOX2 FYB1 PPP1CC ARMH1 TIAM1 SEPTIN6 GNG4 YPEL2 TNFSF8 CDH2 SLC9A9 TRIM8 ASCL2 SMPDL3A ANKRD55 RNASET2 ANKRD34B

Column: cd-23-0857_table_s4_suppst4.xlsx-T_normal-pT13_N
Genes (90): FOXM1 H3C11 HMGB2 HMGB1 SKA3 H2BC17 H2BC11 H2AC12 H2AC13 ATAD2 SMC4 NUSAP1 H1-4 H3C7 ESCO2 H3C10 MKI67 H2BC18 H2BC14 INCENP KIF24 TUBA1B TOP2A DEPDC1B FANCI HMGN2 NSD2 H2BC26 SHCBP1 PKMYT1 H2BC3 KIF4A H2BC9 CENPE H4C8 KIFC1 CDK1 KIF22 LMNB1 H3C12 SKA1 H2AC21 H4C4 NCAPG2 TUBB H2AC14 H1-3 ANP32E H2AC19 H2BC12 PLK4 H3C8 H3C3 H2AC4 H2AC20 RRM2 SMC1A KIF11 H4C3 H2AC16 H2BC13 ESPL1 H2AC8 E2F8 KNL1 H1-2 POLQ CDCA5 POC1A ZWINT H2AC11 STMN1 MXD3 TYMS H3C2 WSCD2 H2AC17 H2AC6 BIRC5 FBXO5 KIF15 H4C6 TMPO ANLN QRFP GTSE1 E2F2 H1-5 H3C4 H2AZ2

Column: cd-23-0857_table_s4_suppst4.xlsx-T_normal-pT14_N
Genes (98): MATK GGA2 ST8SIA6 HLA-DPB1 PSMB9 SYNM PLAAT4 APOBEC3G KLRG1 FCRL3 PIK3AP1 HLA-DRB5 TRAT1 LITAF SYNE1 S1PR5 SFRP4 EOMES HLA-A GZMK TUBA4A METRNL LPCAT1 DTHD1 DUSP2 TNIP3 CXCR4 CEMIP2 HLA-DRA CD27 CADM1 SLA GBP5 DKK3 SAMD3 ENC1 KLRK1 FABP5 HLA-DMA HLA-DMB NR4A2 HLA-E CST7 DUSP4 IRF1 CD200R1 RNF19A PRR5L HLA-DQA1 LYST AKNA CTSW FASLG ASCL1 HLA-DQA2 CMC1 MXD4 APMAP OASL CCL5 SH2D1A VCAM1 HLA-DPA1 NAA50 AOAH HLA-C TNFRSF9 CRTAM GZMH C1orf21 PLCG2 CD74 CD8A ITGB2 FGR CYRIA PDLIM1 PIK3R1 CCL4L2 CCL4 LGR6 HLA-DQB1 CD81 PPP1R16B COTL1 SMIM43 TAP1 KLRD1 GZMM HCST FCRL6 NKG7 TNFSF9 CD8B PLEK SLAMF7 HLA-DRB1 PECAM1

Column: cd-23-0857_table_s4_suppst4.xlsx-T_normal-pT15_N
Genes (89): RPL7 WARS1 PPP1R14B GRSF1 PHB1 FGF2 KIF26B BTLA PSMA6 NUCLEOLIN NME2 TNFSF4 NTRK2 NPM3 EBI3 RBPJ PPA1 RPS17 YBX1 PTP4A3 HNRNPC PIM3 NHP2 G0S2 ISOC2 NINJ1 ARNT2 IL17F SAMD11 SLC28A3 PDIA6 TUFM HPDL PARK7 CD82 TPI1 IGFL2 PPIA PDLIM4 DNPH1 EIF5A COX5A TNFRSF9 TENM4 MRPL4 CTSH SLC25A3 TNFRSF4 RPL27 MAGEA8 EIF4A1 ATP5MC3 TKT TYMP PRDX1 C1QBP PRMT1 TUSC1 FABP5 MRAS NPM1 PRRX2 PYCR1 NPW ENO1 VDR TNFRSF18 SRM PSMA2 SLC7A11 HPGDS CCDC197 MIF PARVB CAVIN3 NME1 PAICS ATP5F1B RAN PKM SNRPE IMPDH2 RPS24 GNG4 RANBP1 ATP5MC1 PGAM1 BCAT1 BATF3

Column: cd-23-0857_figure_s6_suppsf6.pdf-0-Unnamed_0
Genes (19): VWF MZB1 NKG7 CD79A DCN APOC1 KRT19 CD68 MS4A1 EPCAM GNLY COL3A1 GZMB PDCD1 FOXP3 C1QC CD3D TFF3 PRF1
